Source: Rummagene, which extracts columns of genes from supplementary tables. Genes are given as human symbols even where the study used another organism, and not in the table's order.

Genes (14): ACKR2 C12orf57 C2 C3 C4A C5 C6 C7 C9 CENPX DIO2 DIO3 MAB21L3 UBA7
Column: mmc1.docx-1-sample
Caption: Multimedia component 1

Paper: PMC8339344
